Paper: PMC7592539 (part 2 of 2)
Source: Rummagene, which extracts columns of genes from supplementary tables. Genes are given as human symbols even where the study used another organism, and not in the table's order.

Column: 12885_2020_7456_MOESM4_ESM.xlsx-Sup_TableS3_LMS_del_genes_conf-2q37_1
Caption: Additional file 4: Supplementary Table S4. LMS_deleted_gene list in 0.95 confidence level
Genes (529): AAMP, ABCA12, ABCB11, ABCB6, ABI2, ACADL, ACKR3, ACMSD, ACSL3, ACVR1, ACVR1C, ACVR2A, ADAM23, AGAP1, AGFG1, AGPS, AGXT, AKAP19, ALPG, ALPI, ALPP, ALS2, ANKAR, ANKMY1, ANKRD30BL, ANKRD44, ANKZF1, ANO7, AOX1, AP1S3, AQP12A, AQP12B, ARHGAP15, ARL4C, ARL5A, ARL6IP6, ARMC9, ARPC2, ASB1, ASB18, ASIC4, ASNSD1, ATF2, ATG16L1, ATG4B, ATG9A, ATIC, ATP5MC3, B3GALT1, B3GNT7, BARD1, BAZ2B, BBS5, BCS1L, BMPR2, BOK, BOLL, BZW1, C2orf66, C2orf69, C2orf72, C2orf80, CAB39, CACNB4, CALCRL, CAPN10, CARF, CASP10, CASP8, CATIP, CATSPERT, CAVIN2, CCDC141, CCDC148, CCDC150, CCL20, CCNT2, CCNYL1, CD28, CD302, CDCA7, CDK15, CDK5R2, CERKL, CERS6, CFAP210, CFAP65, CFLAR, CHN1, CHPF, CHRNA1, CHRND, CHRNG, CIRSR, CLK1, CMKLR2, CNOT9, CNPPD1, COBLL1, COL3A1, COL4A3, COL4A4, COL5A2, COL6A3, COPS7B, COPS8, COPS9, COQ10B, CPO, CPS1, CREB1, CRYBA2, CRYGA, CRYGB, CRYGC, CRYGD, CSRNP3, CTDSP1, CTLA4, CUL3, CWC22, CXCR1, CXCR2, CXCR4, CYBRD1, CYP20A1, CYP27A1, CYTIP, D2HGDH, DAPL1, DARS1, DAW1, DCAF17, DES, DGKD, DHRS9, DIS3L2, DLX1, DLX2, DNAH7, DNAJB2, DNAJC10, DNER, DNPEP, DOCK10, DPP4, DRC11, DTYMK, DUSP19, DUSP28, DYNC1I2, DYTN, ECEL1, EEF1B2, EFHD1, EIF4E2, EPC2, EPHA4, ERBB4, ERICH2, ERMN, ESPNL, EVX2, FAM117B, FAM124B, FAM171B, FAP, FARP2, FARSB, FASTKD1, FASTKD2, FBXO36, FEV, FIGN, FKBP7, FLACC1, FMNL2, FN1, FRZB, FSIP2, FTCDNL1, FZD5, FZD7, G6PC2, GAD1, GAL3ST2, GALNT13, GALNT3, GALNT5, GBX2, GCA, GCG, GIGYF2, GLB1L, GLS, GMPPA, GORASP2, GPBAR1, GPC1, GPD2, GPR155, GPR35, GPR39, GPR55, GRB14, GTF3C3, GULP1, HAT1, HDAC4, HDLBP, HECW2, HES6, HIBCH, HJURP, HNMT, HNRNPA3, HOXD1, HOXD10, HOXD11, HOXD12, HOXD13, HOXD3, HOXD4, HOXD8, HOXD9, HSPD1, HSPE1, HSPE1-MOB4, HTR2B, HYCC2, ICA1L, ICOS, IDH1, IFIH1, IFT54, IFT70A, IGFBP2, IGFBP5, IHH, IKZF2, ILKAP, ING5, INHA, INO80D, INPP1, INPP5D, IRS1, ITGA4, ITGA6, ITGAV, ITGB6, ITM2C, ITPRID2, KANSL1L, KCNE4, KCNH7, KCNJ13, KCNJ3, KCTD18, KIF1A, KIF5C, KLF7, KLHL23, KLHL30, KLHL41, KYNU, LANCL1, LCT, LNPK, LRP1B, LRP2, LRRFIP1, LY75, LY75-CD302, LYPD1, LYPD6, LYPD6B, MAB21L4, MAP2, MAP3K19, MAP3K20, MARS2, MBD5, MCM6, MDH1B, METAP1D, METTL21A, METTL5, METTL8, MFF, MFSD6, MGAT5, MLPH, MMADHC, MOB4, MOGAT1, MPP4, MREG, MROH2A, MRPL44, MSTN, MTERF4, MTX2, MYL1, MYO1B, MYO3B, NAB1, NABP1, NBEAL1, NCKAP1, NCKAP5, NDUFA10, NDUFB3, NDUFS1, NEB, NEMP2, NEU2, NEU4, NEUROD1, NFE2L2, NGEF, NHEJ1, NIF3L1, NMI, NMUR1, NOP58, NOSTRIN, NPPC, NR4A2, NRP2, NUCLEOLIN, NUP35, NXPH2, NYAP2, OBSL1, OLA1, OR6B2, OR6B3, ORC2, ORC4, ORMDL1, OSBPL6, OSGEPL1, OTOS, PARD3B, PASK, PAX3, PDCD1, PDE11A, PDE1A, PDE6D, PDK1, PECR, PER2, PGAP1, PHOSPHO2, PHOSPHO2-KLHL23, PID1, PIKFYVE, PJVK, PKP4, PLA2R1, PLCD4, PLCL1, PLEKHA3, PLEKHM3, PMS1, PNKD, PPIG, PPIL3, PPP1R1C, PPP1R7, PRKAG3, PRKRA, PRLH, PRPF40A, PRR21, PRSS56, PSMD1, PSMD14, PTH2R, PTMA, PTPRN, QTMAN, R3HDM1, RAB17, RAB3GAP1, RAMP1, RAPGEF4, RAPH1, RBM43, RBM44, RBM45, RBMS1, RESP18, RETREG2, RFTN2, RHBDD1, RIF1, RND3, RNF25, RNPEPL1, RPE, RPL37A, RPRM, RTP5, RUFY4, SAG, SATB2, SCG2, SCLY, SCN1A, SCN2A, SCN3A, SCN7A, SCN9A, SCRN3, SERPINE2, SESTD1, SF3B1, SGO2, SGPP2, SH3BP4, SLC11A1, SLC16A14, SLC19A3, SLC23A3, SLC25A12, SLC38A11, SLC39A10, SLC40A1, SLC4A10, SLC4A3, SMARCAL1, SNED1, SNORC, SP100, SP110, SP140, SP140L, SP3, SP5, SP9, SPAG16, SPATA3, SPATS2L, SPC25, SPEG, SPHKAP, SPOPL, SPP2, SSB, STAM2, STAT1, STAT4, STK11IP, STK16, STK17B, STK25, STK36, STK39, STRADB, SUMO1, TANC1, TANK, TBR1, TEX44, TFPI, THAP4, THSD7B, TIGD1, TLK1, TM4SF20, TMBIM1, TMEFF2, TMEM163, TMEM169, TMEM198, TMEM237, TNFAIP6, TNP1, TNS1, TRAK2, TRIP12, TRPM8, TTC21B, TTLL4, TTN, TUBA4A, TUBA4B, TWIST2, TYW5, UBE2E3, UBE2F, UBR3, UBXN4, UGT1A1, UGT1A10, UGT1A3, UGT1A4, UGT1A5, UGT1A6, UGT1A7, UGT1A8, UGT1A9, UNC80, UPP2, USP37, USP40, VIL1, VWC2L, WDFY1, WDR12, WDR75, WDSUB1, WIPF1, WNT10A, WNT6, XIRP2, XRCC5, ZC3H15, ZDBF2, ZEB2, ZFAND2B, ZNF142, ZNF385B, ZNF804A, ZRANB3, ZSWIM2

Column: 12885_2020_7456_MOESM4_ESM.xlsx-Sup_TableS3_LMS_del_genes_conf-12q13_11
Caption: Additional file 4: Supplementary Table S4. LMS_deleted_gene list in 0.95 confidence level
Genes (545): A2M, A2ML1, AAAS, ABCC9, ABCD2, ACKR5, ACRBP, ACSM4, ACVR1B, ACVRL1, ADAMTS20, ADCY6, ADIPOR2, AEBP2, AICDA, AKAP3, ALG10, ALG10B, AMHR2, AMIGO2, AMN1, ANKRD33, ANKRD52, ANO2, ANO6, ANP32D, APOBEC1, APOF, APOLD1, AQP2, AQP5, AQP6, ARF3, ARHGDIB, ARID2, ART4, ASB8, ASIC1, ATF1, ATF7, ATF7IP, ATG101, ATN1, ATP5F1B, ATP5MC2, B4GALNT3, BAZ2A, BCAT1, BCDIN3D, BCL2L14, BHLHE41, BICD1, BIN2, BLOC1S1, BMAL2, BORCS5, C12orf57, C12orf60, C12orf71, C1QL4, C1R, C1RL, C1S, C2CD5, C3AR1, CACNA1C, CACNA2D4, CACNB3, CALCOCO1, CAPRIN2, CAPZA3, CBX5, CCDC184, CCDC77, CCDC91, CCND2, CCNT1, CD163, CD163L1, CD27, CD4, CD63, CD69, CD9, CDCA3, CDK2, CDKN1B, CELA1, CERS5, CHD4, CLEC12A, CLEC12B, CLEC1A, CLEC1B, CLEC2A, CLEC2B, CLEC2D, CLEC4A, CLEC4C, CLEC4D, CLEC4E, CLEC6A, CLEC7A, CLEC9A, CLSTN3, CMAS, CNPY2, CNTN1, COL2A1, COPS7A, COPZ1, COQ10A, COX14, CPNE8, CRACR2A, CREBL2, CS, CSAD, CSRNP2, DAZAP2, DBX2, DCD, DCP1B, DDN, DDX11, DDX23, DDX47, DENND5B, DERA, DGKA, DHH, DIP2B, DNAI7, DNAJC14, DNAJC22, DNM1L, DPPA3, DRC2, DUSP16, DYRK4, EIF4B, EMG1, EMP1, ENDOU, ENO2, EPS8, ERBB3, ERC1, ERGIC2, ERP27, ESPL1, ESYT1, ETFBKMT, ETFRF1, ETNK1, ETV6, FAIM2, FAM186A, FAM186B, FAM234B, FAM90A1, FAR2, FBXL14, FERRY3, FGD4, FGF23, FGF6, FGFR1OP2, FIGNL2, FKBP11, FKBP4, FMNL3, FOXJ2, FOXM1, GABARAPL1, GALNT6, GALNT8, GAPDH, GDF11, GDF3, GLS2, GNB3, GOLT1B, GPD1, GPR162, GPR19, GPR84, GPRC5A, GPRC5D, GRIN2B, GSG1, GTSF1, GUCY2C, GXYLT1, GYS2, H1-7, H2AJ, H3-5, H4C16, HDAC7, HEBP1, HIGD1C, HNRNPA1, HOXC10, HOXC11, HOXC12, HOXC13, HOXC4, HOXC5, HOXC6, HOXC8, HOXC9, HSD17B6, IAPP, IFFO1, IGFBP6, IKZF4, IL23A, ING4, INTS13, IPO8, IQSEC3, IRAG2, IRAK4, ITFG2, ITGA5, ITGA7, ITGB7, ITPR2, KANSL2, KCNA1, KCNA5, KCNA6, KCNH3, KCNJ8, KDM5A, KIF21A, KLHL42, KLRB1, KLRC1, KLRC2, KLRC3, KLRC4, KLRC4-KLRK1, KLRD1, KLRF1, KLRF2, KLRG1, KLRK1, KMT2D, KRAS, KRT1, KRT18, KRT2, KRT3, KRT4, KRT5, KRT6A, KRT6B, KRT6C, KRT7, KRT71, KRT72, KRT73, KRT74, KRT75, KRT76, KRT77, KRT78, KRT79, KRT8, KRT80, KRT81, KRT82, KRT83, KRT84, KRT85, KRT86, LACRT, LAG3, LALBA, LARP4, LDHB, LETMD1, LIMA1, LMBR1L, LMNTD1, LMO3, LPAR5, LPCAT3, LRP6, LRRC23, LRRK2, LRTM2, LTBR, LYLDT1, M6PR, MAGOHB, MANSC1, MANSC4, MAP3K12, MCRS1, MED21, MFAP5, MGP, MGST1, MIP, MLF2, MMP19, MRPL51, MRPS35, MUC19, MUCL1, MYG1, MYL6, MYL6B, MYO1A, NAB2, NABP2, NACA, NANOG, NANOGNB, NCAPD2, NCKAP1L, NCKAP5L, NDUFA9, NECAP1, NELL2, NEMP1, NEUROD4, NFE2, NINJ2, NOP2, NPFF, NR4A1, NRIP2, NTF3, OLR1, OR10A7, OR10AD1, OR10P1, OR2AP1, OR6C1, OR6C2, OR6C3, OR6C4, OR6C6, OR6C65, OR6C68, OR6C70, OR6C74, OR6C75, OR6C76, OR8S1, OR9K2, ORMDL2, OVCH1, P3H3, PA2G4, PAN2, PARP11, PCBP2, PCED1B, PDE1B, PDE3A, PDE6H, PDZRN4, PEX5, PFDN5, PFKM, PHB2, PHC1, PIANP, PIK3C2G, PKP2, PLBD1, PLCZ1, PLEKHA5, PLEKHG6, PMEL, POU6F1, PPFIBP1, PPHLN1, PPP1R1A, PRB1, PRB2, PRB3, PRB4, PRH1, PRH2, PRICKLE1, PRIM1, PRKAG1, PRMT8, PRPF40B, PRPH, PRR13, PRR4, PTGES3, PTHLH, PTMS, PTPN6, PTPRO, PUS7L, PYM1, PYROXD1, PZP, RAB5B, RACGAP1, RAD51AP1, RAD52, RAPGEF3, RARG, RASSF8, RBMS2, RBP5, RDH16, RDH5, RECQL, REDIC1, REP15, RERG, RERGL, RESF1, RHEBL1, RHNO1, RIMKLB, RND1, RNF41, RPAP3, RPL41, RPS26, SARNP, SCAF11, SCN8A, SCNN1A, SDR9C7, SENP1, SINHCAF, SLC11A2, SLC15A5, SLC2A13, SLC2A14, SLC2A3, SLC38A1, SLC38A2, SLC38A4, SLC39A5, SLC48A1, SLC4A8, SLC61A1, SLC6A12, SLC6A13, SLCO1A2, SLCO1B1, SLCO1B3, SLCO1C1, SMAGP, SMARCC2, SMARCD1, SMCO2, SMCO3, SMUG1, SOAT2, SOX5, SP1, SP7, SPATS2, SPMIP11, SPRYD3, SPRYD4, SPSB2, SPX, SSPN, ST8SIA1, STAT2, STAT6, STK38L, STRAP, STYK1, SUOX, SYT10, TAC3, TAMALIN, TAPBPL, TARBP2, TAS2R10, TAS2R13, TAS2R14, TAS2R19, TAS2R20, TAS2R30, TAS2R31, TAS2R42, TAS2R43, TAS2R46, TAS2R50, TAS2R7, TAS2R8, TAS2R9, TEAD4, TESPA1, TFCP2, TIGAR, TIMELESS, TM7SF3, TMBIM6, TMEM106C, TMEM117, TMEM52B, TMPRSS12, TMT1A, TMT1B, TMTC1, TNFRSF1A, TNS2, TPI1, TROAP, TSPAN11, TSPAN9, TUBA1A, TUBA1B, TUBA1C, TULP3, TWF1, USP5, VAMP1, VDR, VWF, WBP11, WNK1, WNT1, WNT10B, WNT5B, YAF2, YARS2, YBX3, ZBTB39, ZC3H10, ZCRB1, ZNF384, ZNF385A, ZNF641, ZNF705A, ZNF740

Column: 12885_2020_7456_MOESM4_ESM.xlsx-Sup_TableS3_LMS_del_genes_conf-16q24_3
Caption: Additional file 4: Supplementary Table S4. LMS_deleted_gene list in 0.95 confidence level
Genes (47): ACSF3, ANKRD11, APRT, BANP, CA5A, CBFA2T3, CDH15, CDK10, CDT1, CHMP1A, CPNE7, CTU2, CYBA, DBNDD1, DEF8, DPEP1, DRC4, FANCA, GALNS, IL17C, JPH3, KLHDC4, MAP1LC3B, MC1R, MVD, PABPN1L, PIEZO1, PRDM7, RNF166, RPL13, SLC22A31, SLC7A5, SNAI3, SPATA2L, SPATA33, SPG7, SPIRE2, TCF25, TRAPPC2L, TUBB3, VPS9D1, ZC3H18, ZCCHC14, ZFPM1, ZNF276, ZNF469, ZNF778

Column: 12885_2020_7456_MOESM4_ESM.xlsx-Sup_TableS3_LMS_del_genes_conf-13q34_1
Caption: Additional file 4: Supplementary Table S4. LMS_deleted_gene list in 0.95 confidence level
Genes (310): ABCC4, ABHD13, ACOD1, ADPRHL1, AKAP11, ALG11, ALG5, ALOX5AP, AMER2, ANKRD10, ARGLU1, ARHGEF7, ARL11, ATP11A, ATP12A, ATP4B, ATP7B, ATP8A2, B3GLCT, BIVM, BIVM-ERCC5, BORA, BRCA2, C13orf42, C1QTNF9, C1QTNF9B, CAB39L, CARS2, CBY2, CCDC122, CCDC169, CCDC169-SOHLH2, CCDC70, CCNA1, CDADC1, CDC16, CDK8, CDX2, CHAMP1, CKAP2, CLDN10, CLN5, CLYBL, CNMD, COG3, COG6, COL4A1, COL4A2, COMMD6, CPAP, CPB2, CRYL1, CSNK1A1L, CUL4A, CYSLTR2, DACH1, DAOA, DCLK1, DCT, DCUN1D2, DGKH, DHRS12, DIAPH3, DIS3, DLEU7, DNAJC15, DNAJC3, DOCK9, DZIP1, EBPL, EDNRB, EEF1AKMT1, EFNB2, ELF1, ENOX1, EPSTI1, ERCC5, ERICH6B, ESD, EXOSC8, F10, F7, FAM124A, FAM216B, FARP1, FBXL3, FGF14, FGF9, FLT1, FLT3, FNDC3A, FOXO1, FREM2, FRY, GAS6, GGACT, GJA3, GJB2, GJB6, GPALPP1, GPC5, GPC6, GPR12, GPR18, GPR180, GPR183, GRK1, GRTP1, GSX1, GTF2F2, GTF3A, HMGB1, HNRNPA1L2, HS6ST3, HSPH1, HTR2A, IFT88, IL17D, ING1, INTS6, IPO5, IRS2, ITGBL1, ITM2B, KATNAL1, KBTBD6, KBTBD7, KCNRG, KCTD12, KCTD4, KL, KLF12, KLF5, KLHL1, KPNA3, LACC1, LAMP1, LATS2, LCP1, LHFPL6, LIG4, LMO7, LNX2, LPAR6, LRCH1, LRRC63, LRTM3, MAB21L1, MBNL2, MCF2L, MED4, MEDAG, METTL21C, MICU2, MIPEP, MLNR, MPHOSPH8, MRPL57, MRPS31, MTIF3, MTMR6, MTRF1, MTUS2, MYCBP2, MYO16, MZT1, N4BP2L1, N4BP2L2, NAA16, NALCN, NALF1, NAXD, NBEA, NDFIP2, NEK3, NEK5, NHLRC3, NUDT15, NUFIP1, NUP58, OBI1, OLFM4, OXGR1, PABPC3, PAN3, PARP4, PCCA, PCDH17, PCDH20, PCDH8, PCDH9, PCID2, PDS5B, PDX1, PHF11, PIBF1, POGLUT2, POLR1D, POMP, POSTN, POU4F1, PROSER1, PROZ, PRR20A, PRR20B, PRR20C, PRR20D, PSPC1, RAB20, RAP2A, RASA3, RASL11A, RB1, RBM26, RCBTB1, RCBTB2, RFC3, RFXAP, RGCC, RNASEH2B, RNF113B, RNF17, RNF6, RPL21, RUBCNL, RXFP2, SACS, SAP18, SCEL, SERP2, SERPINE3, SERTM1, SETDB2, SGCG, SHISA2, SIAH3, SKA3, SLAIN1, SLC10A2, SLC15A1, SLC25A15, SLC25A30, SLC46A3, SLC7A1, SLC9D1, SLITRK1, SLITRK5, SLITRK6, SMAD9, SMIM2, SOHLH2, SOX1, SOX21, SPACA7, SPART, SPATA13, SPRY2, SPRYD7, STARD13, STK24, STOML3, SUCLA2, SUGT1, SUPT20H, TBC1D4, TDRD3, TEX26, TEX29, TEX30, TFDP1, TGDS, THSD1, TM9SF2, TMEM255B, TMEM272, TMTC4, TNFRSF19, TNFSF11, TNFSF13B, TPP2, TPT1, TPTE2, TRIM13, TRPC4, TSC22D1, TUBA3C, TUBGCP3, UBAC2, UBL3, UCHL3, UFM1, UGGT2, UPF3A, URAD, USP12, USPL1, UTP14C, VPS36, VWA8, WASF3, WBP4, WDFY2, XPO4, ZAR1L, ZC3H13, ZDHHC20, ZIC2, ZIC5, ZMYM2, ZMYM5

Column: 12885_2020_7456_MOESM3_ESM.xlsx-Sheet1-21q22_3
Caption: Additional file 3: Supplementary Table S3. LMS_amplified_gene list in 0.95 confidence level
Genes (17): KRTAP10-1, KRTAP10-10, KRTAP10-11, KRTAP10-12, KRTAP10-2, KRTAP10-3, KRTAP10-4, KRTAP10-5, KRTAP10-6, KRTAP10-7, KRTAP10-8, KRTAP10-9, KRTAP12-1, KRTAP12-2, KRTAP12-3, KRTAP12-4, TSPEAR

Column: 12885_2020_7456_MOESM3_ESM.xlsx-Sheet1-7p22_3
Caption: Additional file 3: Supplementary Table S3. LMS_amplified_gene list in 0.95 confidence level
Genes (18): ADAP1, CHLSN, COX19, CYP2W1, DNAAF5, FAM20C, GET4, GPER1, GPR146, INTS1, MAFK, MICALL2, PDGFA, PRKAR1B, SUN1, TMEM184A, UNCX, ZFAND2A

Column: 12885_2020_7456_MOESM3_ESM.xlsx-Sheet1-22q13_1
Caption: Additional file 3: Supplementary Table S3. LMS_amplified_gene list in 0.95 confidence level
Genes (6): APOBEC3C, APOBEC3D, APOBEC3F, APOBEC3G, APOBEC3H, CBX7

Column: 12885_2020_7456_MOESM3_ESM.xlsx-Sheet1-5p15_33
Caption: Additional file 3: Supplementary Table S3. LMS_amplified_gene list in 0.95 confidence level
Genes (13): BRD9, CEP72, CLPTM1L, EXOC3, NKD2, SLC12A7, SLC6A18, SLC6A19, SLC9A3, TERT, TPPP, TRIP13, ZDHHC11

Column: 12885_2020_7456_MOESM3_ESM.xlsx-Sheet1-1p36_33
Caption: Additional file 3: Supplementary Table S3. LMS_amplified_gene list in 0.95 confidence level
Genes (6): ATAD3A, ATAD3B, ATAD3C, SSU72, TMEM240, VWA1
